Paper: PMC8659397
Source: Rummagene, which extracts columns of genes from supplementary tables. Genes are given as human symbols even where the study used another organism, and not in the table's order.

Column: main.nxml--Gene
Caption: seven genes with coefficients above 0.5 (IL-6, PTGS2, ATF3, TRPV3, MAP3K8, HMGB2, and MMP-3) (**Table 3**)  Linear Discriminant Coefficients for the 22-Gene PanelATF3CYR61DDITF2RL2FN-1STAT-1HMGB2HSP1AIL-1AIL-1BIL-6MAP3K8MYCTAC-1PTGS2TRPV1SERPINE-1TRPA1MMP-3TRPV3PMAIPCALCA
Genes (14): HMGB2, F2RL2, CCN1, PTGS2, CALCA, MAP3K8, ATF3, TRPV3, TRPV1, IL6, MMP3, MYC, TRPA1, IL1A
